Gene lists read by software from the paper's tables and supplementary files (Rummagene). Names were converted to human gene symbols, whatever the organism studied; row order is not kept.

Genes (2275): TIMM23, CSK, PIK3R2, CBY1, ATG4C, FDX2, DDX3Y, DCAF13, CCT7, CHAMP1, PPP1R35, TRIAP1, SAXO5, C12orf75, AMD1, LRRC8E, BTBD2, QDPR, MRPS33, SSNA1, POLD3, UBE2I, HMMR, NAXE, CTNNBIP1, HTRA1, METTL23, DRG2, CCSAP, INTS5, TRMT6, DCUN1D2, PDAP1, COX7C, GRSF1, LPAR3, DSG3, RAD54L, OCLN, FBXL18, RPL27A, ESYT1, RFC1, CEP55, SH3RF2, SNCA, PDLIM4, GEMIN4, ACTR3B, MFN2, TUBA4A, MTIF2, SRGAP3, UBE2D3, MRPS10, NTPCR, ASCC3, POLR1B, HMOX2, TTLL12, FRMD4B, MRPL30, FARS2, MAP3K4, ICAM3, GLTP, FAM181B, TOMM6, TIMM13, ZNF829, STEAP3, ATP5MC1, HDAC2, PTMS, LAD1, SGCZ, MBP, KLRG2, TPGS2, SLC25A19, MCRIP1, PLK1, TMEM47, MCUB, NDUFAF8, MTMR4, TADA1, ABLIM1, CMSS1, CCNA2, AIMP1, RIOX2, HDAC4, ERAL1, DDX49, AKNAD1, SCLY, GMNN, HRAS, TTC12, EIF3CL, CHRM3, RBMX, UCN, BCAT1, YARS1, QPCTL, UQCR10, CENPA, PBK, MFSD12, ZBED3, NBPF1, STEAP1, BRIX1, ARSJ, REN, TLE1, STX18, CAD, ZMYND11, SKA3, EIF2B1, NFYA, ZMYND19, MAPKAP1, AP1AR, TIMMDC1, EIF4E, ODF2, DISP3, RRP36, MDH1, ENTPD1, NOL4, UNC119B, PASK, PEF1, AURKB, EEF1AKMT1, SOX6, PIK3CB, MTERF4, DSCAM, PDPN, DPP9, C2orf81, NDUFS5, UQCC4, GLOD4, HSD17B8, DYRK4, SMIM30, PMVK, PNPLA6, STX10, RTP1, MRPL24, PSAT1, RPF2, ZNF777, UVSSA, CCDC25, GMCL1, GINS2, MAP7, URB1, SLC12A2, TNFRSF10A, CKAP5, PHACTR3, ENPP1, GPR85, TMX4, AMZ2, ARHGAP1, MEIS1, SOCS7, FBXL17, NTM, NTMT1, UBE2J2, LSM4, NCLN, PIAS3, TFB1M, COXFA4, PGAP1, DNAJB6, HSPA9, ASF1B, DPM2, PDCD2, THOC6, TRAP1, RNF4, ZNF300, PNO1, PDLIM2, B4GALNT4, PITX2, ATAT1, TEF, RBM10, UTP3, OTUB1, AAMP, PELO, RPL29, CDC42EP1, NPM3, ADTRP, IER3, DESI2, PAFAH2, ASPSCR1, SLPI, METTL26, TRAF3IP2, RASA1, IL6R, PPAN, MAEA, RPE65, NDE1, TICAM1, AZGP1, DSP, SLC35D1, DBF4, LDB1, FANCE, ANKRD39, SUPT3H, KLHL8, VPS26B, SLC2A12, CYB5R1, TENT5B, SLC38A1, AP1M1, NUP155, TFAP2A, VDAC2, USP22, DDTL, ISCU, MRPS23, NOLC1, KLHDC3, TRAF3IP3, SERPINI1, EXOSC8, VARS2, ANAPC5, REEP6, YARS2, RPS2, EXO5, ZNF415, TET2, DCXR, SAC3D1, KRT10, PER1, TATDN3, COPS8, CERK, COL12A1, SDHAF4, SOX15, CCAR2, EIF2D, MAK16, LMNB1, KIF11, MTHFD1L, CFAP251, EIF2S2, ISG20L2, SLC25A42, ADAD2, RAB40C, ELAVL2, THAP4, SMARCE1, SLC10A6, TBCK, IPO11, LRRC7, SLBP, CCDC71, LETM1, CDC20, PRKAR1B, CATSPER3, MRPL33, FNTA, POLR1C, ATP5F1D, SAT2, MRPS34, RANBP3, ZNF695, MRPL10, FJX1, SNRNP25, PPA2, CDC7, SAAL1, WDR18, PRDX4, TMEM237, NUP153, DHTKD1, TRMT112, MRPL58, NLN, TRIR, RPL18A, DTYMK, PRMT3, SUN1, STK32C, CEP20, MRPS18B, GTF3C4, CCNC, GOT1, PEMT, AP3D1, TELO2, NT5M, WASF1, MSH5, KIF3A, CHAF1B, PARVB, RSL1D1, KLHL18, POLA1, GEMIN6, NELFA, ACOX3, ART3, KLHL29, THOC1, POLR1D, CAMK2D, ZBED11, PCMTD2, ERV3-1, SORT1, TEX30, ATP6V1E2, RAB4A, NME1, KBTBD4, POLE4, PCYOX1L, SMIM19, ZDHHC12, EMG1, GPSM2, DDX56, TYSND1, PAPSS1, DDX31, S100A16, PRDX1, TUBA1B, BAG3, DUS3L, COA6, TTC13, FGFR3, MRFAP1L1, FKBP14, LDHB, ALPK1, CCNB1, HMGA1, VKORC1L1, PYCR1, CAMSAP2, PI3, ALDH7A1, PIGL, AFG1L, COPS4, NDUFS6, EMP1, FAM168B, EIF3E, ZNF208, ZCCHC7, NUSAP1, ACAT1, ERC1, OSTC, SPRR3, PFKM, RAB32, HTT, TXNL4A, NLE1, NTAN1, TBC1D1, KDF1, ANO8, ELP5, PUSL1, ZNHIT2, ANKK1, CDCA5, CDK8, POLR1E, FTO, SMIM13, EME1, DHRS7B, TNFRSF6B, C19orf53, SH2D3A, CCHCR1, TCF3, AASDH, TOP6BL, HAUS8, AP3B1, DOCK7, EFNA3, NEIL2, COX10, C6orf47, LRP4, HEPHL1, LMNA, FAM217B, DLL1, MRRF, SNRPD1, TBC1D4, GTF2H4, SAFB2, NOP14, OXCT1, LGR4, BOLA1, RCC1, RNF167, ATXN7L2, MTG1, LYPLA1, TLCD3A, CARM1, ANKRD16, SENP3, RABL6, DNAAF5, SHMT2, ARRB2, MTMR12, DNPH1, HDAC3, PMPCA, NUCLEOLIN, SOX2, PPP3CA, TONSL, ATRN, TERT, SIRPA, CSKMT, DUSP14, TIMELESS, PPIA, TUBB4B, SNRPC, ESR1, HSPA4, KRT5, TIMM29, SPRR2D, LSM3, MRFAP1, TGFBR3, BCLAF1, POLE, GCDH, REEP4, SYCE2, HIGD2A, GUCY1A1, TSEN54, DHODH, CSMD1, LRRC59, SKP1, KRT6A, LRRC34, PRELID1, SRXN1, XK, MRPL3, RCN2, LARGE2, HAT1, CMC1, AASS, EI24, BABAM1, CHERP, FAM241A, ERVMER34-1, AGTPBP1, LSM7, REV3L, AP3S2, PMF1, DYRK3, ALDH4A1, EEF1B2, RTN4IP1, TZMP1, TCTN3, CDC123, ACOT7, ST3GAL5, CHLSN, STAC, EBNA1BP2, NOC2L, ZNF76, CAMK2B, PDHA1, PIAS4, ST3GAL3, RPP21, FKBPL, MEPCE, PHF10, GCLC, PAXX, UBE2G2, ORAI1, HDGF, COL4A1, GDI2, SURF2, MICAL2, TMEM205, SAMD1, HYAL2, CADM1, HEXIM2, WFS1, AIRIM, C1orf21, CYC1, MED16, MCAT, KLK5, MTCL1, HINT1, LONRF1, BUB1, ATP5ME, AGPAT5, PRRC2A, LSM10, ZNF391, TAF5, CLUH, MEGF9, RBFA, CUL7, SPATA17, BAIAP2L2, NFKBIL1, SPRY2, HACL2, RAE1, FUT4, CACNA2D1, YWHAE, WNT7A, CENPH, EMC8, IFT22, KATNB1, CDC25A, DNAI4, EEF1G, DSC3, C1orf116, RPL7L1, NEU3, CPS1, GFOD1, KLF16, SDR16C5, ACAT2, TUBB, TBC1D31, FEM1A, EXTL2, FAM162A, SDC1, EXO1, COL2A1, CIT, PACRGL, TRAPPC5, IGFL3, SOCS2, ZNF502, FBXW9, PLK2, COTL1, SDAD1, TEDC2, C4orf36, SESN1, MCOLN1, SULT1E1, ARMC1, MED26, NR1D1, CWC27, CYP2U1, ULBP3, DTD1, NR0B1, MRPL16, EIF3G, KDM1B, OSBPL11, RBM8A, RPL8, AGBL5, SIRT5, SPRR1A, ZNRF3, RPS6KB2, PCM1, TPRN, NOL9, C1QBP, PEX5L, NDUFA7, NUP88, ALKBH2, SEMA3F, FGFBP1, UNC5CL, PARD6G, FBRSL1, LMNB2, GPRIN1, TRIB1, SLAIN2, PPM1G, C6orf136, UQCR11, GLUD1, EPRS1, COPS3, EIF4A1, RNF26, NRM, MAPKAPK3, TOP3A, MTFR2, CTNNAL1, EEF1E1, FZR1, PERP, ECSIT, SNX24, RWDD2A, NTN1, RWDD1, INPP5A, LRP11, EEA1, HMBS, DDR1, ARB2A, SPRY1, RPLP0, COBLL1, CHCHD6, ERMARD, INO80E, NUDCD1, KRI1, KIF2C, SGMS2, KCTD15, OGFRL1, GSTCD, CCDC77, PALLD, GPN3, THUMPD2, MYBPHL, TRAPPC2L, HSPD1, ADI1, FOXP2, NOP16, PAQR8, SMYD2, ELAVL1, UTP15, PUDP, BEND3, BDH2, SQLE, THNSL1, CCT8, PDXP, PEX7, STIM2, ARID3A, DHX57, PLCB1, RPSA, RAB3A, SLC18B1, FST, MPV17, CHST3, HDDC2, ACSF3, RAET1E, TTC1, MKI67, KIF20A, MFSD2A, WDR37, LYRM7, RAN, RAB28, SKP2, PI4K2B, ABT1, RAB3IP, RABEP1, HROB, DDIT4, EIF4B, CAMK4, WDR36, GSTP1, PARS2, RBBP4, GRID2IP, PFN1, SLC25A33, PCMT1, HDGFL2, PABPC1, DUSP5, VSNL1, RTN4RL1, CPNE3, ABCE1, MRPL43, TRMT1, DHX15, MORN2, RPS14, ZNF844, CISH, GAS2L3, TLL1, NOTCH1, RPS6, DIPK1A, CFTR, PSMG1, DAPK3, BCL7A, GRPEL1, ZFAND2B, PRADC1, STK11, SERAC1, GNAQ, ITGB1BP1, RTEL1, BTF3L4, TOX, PRPS2, PIF1, FAM133A, UIMC1, PGAM5, THBS1, AGAP3, TOMM5, PTRH1, YIPF2, TIPE3, NDUFS4, ALKBH7, CCNJL, MIF, LRWD1, HAUS3, NSD2, NUBP2, TTI1, H2AZ1, KIFC1, MLLT1, DCAF16, ATP10D, MRPL45, SERINC5, CAMKK1, NT5C3B, GNPDA2, FZD6, LIAS, MRPL37, KXD1, ENDOG, PHYHIPL, C17orf75, METTL16, SLIT2, MYCBP, MEX3D, YTHDC2, HSF2, PIK3R1, IGF2R, HNRNPAB, SCLT1, DCAF15, GFUS, CLMP, NDUFS8, RNF145, GABRG2, POLR2E, MTCH2, CHCHD5, GRAMD2A, ELAC2, NXN, SGK1, DPCD, SRP72, KLK14, GPD1L, SACK1B, RASSF9, CBX2, ASPM, PMM1, NRIP2, SSBP2, MRPL48, MTNAP1, MRPL4, NFIB, RAP1GDS1, XDH, AEN, NDUFV3, TMEM256, AARSD1, COPRS, FDXR, SNRPA, HENMT1, CNOT9, SLC2A8, MBD2, ABHD18, USP40, KNSTRN, RAD54B, RXRB, MPST, CAP2, RMND1, NPRL3, PNPO, CROCC, NSA2, QRSL1, C2orf76, GRIN3A, CARMIL1, SLC1A4, RPSA2, NUDT16L1, CERT1, MIEF2, NCAPH2, TROAP, WARS2, MCM7, DUS1L, CDCA8, CC2D1A, WRAP53, YJU2B, RNF125, NDUFV1, ZNF692, PGLS, ACOT13, FDXACB1, CYP27B1, SHMT1, PEBP1, TOMM34, PLCH2, HR, ACOT9, POLD2, GRK6, CYRIB, LRP6, PHB2, ORC1, ADCY9, PI15, ATP5PO, PTPN13, GTF2H3, SLC27A5, LRRC1, CBX5, EIF5A, NAA38, IMP3, DNMT1, NDUFA11, MRPL32, RPUSD3, TSHZ3, PRDM5, PTP4A3, LSM1, ADGRA3, NDUFB10, WDR3, NOB1, SLC33A2, RHBDD1, CTDSPL, BLTP2, NUPR1, BYSL, RNASEH1, CACTIN, PCDH18, TRAIP, PALM2AKAP2, PGRMC2, PAICS, CCNO, ANK3, SLC26A2, CCDC124, SERBP1, UNG, TIMM44, GLE1, DHX33, CDC42SE1, KIF13A, NUDT2, OSCP1, MYBBP1A, SLC25A32, SAMD13, FGFR4, TRMT44, MSRA, IL1A, ITGA6, GNA15, QTGAL, ARPC2, DNAI3, CBY2, CNTF, PGM2, CDC34, RPS24, ZNF878, SWI5, E2F5, EXPH5, FAM53A, APBB2, COX4I1, CDC25C, POLR2B, TIMM21, YRDC, SEC22C, RELL1, TMEM17, STC2, SLC39A3, LLGL1, PEX39, FRYL, VGF, ANKRD22, KIAA0753, INHBE, NDUFAB1, CEBPA, MTX3, GAR1, ATOX1, KANK3, LGALSL, WNT10B, PINX1, BUD31, SERPINB7, SLC20A1, MINK1, CCDC86, SETD4, MTBP, GINS3, FEZ1, EIF1AX, RBL1, FH, MANBAL, CDC42SE2, CCT3, KLHL13, FARSB, TDRP, SEC24B, POLR2A, RAPGEFL1, ARRDC1, ABCC4, KHK, ZGRF1, SLC22A23, TSEN15, KIF2A, DAZAP1, TRNP1, PXMP2, KIF22, CASTOR1, DCPS, BASP1, FANCG, PABPC4, PDSS1, FASTKD4, IVL, PDCD4, CILK1, ITGB3BP, GTSF1, RNF5, ZSCAN12, SDK1, NHS, LCORL, VPS25, RHOD, MACC1, RAD18, RFX2, NF2, EPS15L1, SPC24, COLGALT1, THOC5, GPR153, FSTL3, PEG10, DHFR, LANCL3, UQCRQ, KCNE2, ADAT2, GTPBP3, TSR1, CCAR1, PSMB1, ZNF750, PGBD5, PSMC3, MDFI, HGH1, SLC30A9, CLPP, SLC38A12, MED11, RPL15, PKP2, OCIAD2, SLC2A9, ARHGAP10, ASNSD1, APLN, GALNT5, PRDX2, TNFRSF21, ITGA10, RBM15, UBAC1, RACK1, ATG10, MFSD6, HSD11B2, ASAP3, S100A2, C11orf71, ITGAE, CNTRL, TMCC3, ANAPC4, GCAT, DACH1, TXLNG, VPS11, WDR46, RPA1, STOML2, PAGE1, AURKAIP1, MBD1, IARS1, MTO1, CREB5, PLK4, POLE3, SLC27A6, CCT6A, DIMT1, SBSN, SLC7A5, PYGB, TAF9, TFAP4, RASL11B, MRPS21, RPL36, SAPCD2, SDHAF3, HSPA4L, BRI3BP, CENPW, AFG3L2, AMIGO2, TEAD4, RPA2, MEA1, SMARCC1, F2RL1, PYM1, PIH1D1, TBC1D7, KIF9, RAPGEF5, GADD45A, ZNF395, LNP1, WDR83OS, RAB38, VRK2, ADAMTS9, SLC7A11, KARS1, SERPINB2, LAPTM4B, CHMP7, FAM32A, CBX4, TBC1D30, RFC2, POP7, AKR1A1, MPC1, AFDN, ASF1A, SH3BGRL2, KRT17, STRAP, SFN, SLC25A11, RPL13A, PMS1, PPARGC1B, E2F2, GPANK1, SMPD2, RNF144B, PLA2G12A, UBXN2B, FAXC, NDUFA13, MRS2, MYO1D, CASP6, EIF3L, KCTD1, APCDD1L, IMP4, RPL31, FAAP100, C1orf74, TMEM128, NCAPH, ZCCHC4, COPS7A, COA7, FBXO36, SMIM3, DDT, MIDN, HAGHL, IPO5, LOXL3, RPUSD4, UBA52, CARNMT1, RPL14, PHKA2, ADISSP, METAP1D, RNF126, CACYBP, FBXO5, SFRP1, PTK7, KPNA2, AADACL3, SELENOI, COX18, MCM2, RPS6KA1, PKP1, PRR15L, PFDN2, LYRM4, PAK1IP1, BCKDHB, NDUFS3, CARD10, PSMB6, PPIL6, HMG20B, METAP2, ISM1, NDUFA2, PPP2R5D, WDR83, ZNF256, INTS12, GTPBP8, BACH2, MTURN, HK2, ARSK, AQP1, CAV1, NARS2, VWC2, RPL34, PPAT, INTS10, GART, CUTA, GADD45B, ATXN1, MAP7D1, ZWINT, PNLIPRP3, ARMC6, MRPS27, MIPEP, DENND1A, INKA1, CD83, PLEKHB2, KIAA0040, UST, RAB34, ELOF1, SPRR2E, ARRDC4, ACY1, SIK3, PHACTR2, CDK5R1, YIF1A, DDX39B, TYMS, ZHX2, GRAMD2B, THYN1, THOC3, TCEANC2, F12, UROD, PABPC3, DEPDC1B, HNRNPD, IL12RB2, SLC3A2, PPOX, KIF14, UQCC2, RPS4Y1, COQ3, TUBA1C, NPRL2, CRTAP, RPL13, ME2, MRPL13, MBD3, ZBTB24, TMEM218, MREG, TBC1D19, AKR1D1, ANKRD65, COPE, COQ2, GLUL, IL18, ANP32B, RBBP7, RAVER1, GRB14, SCD5, PKP4, TBC1D16, COX7A2, SEPTIN1, SCFD2, RPL10A, RILPL1, B3GALNT2, NEK2, PTCHD4, BCL7C, LTA4H, STAP2, SSX2IP, METTL8, H2AX, CEACAM16, DGKA, EYA1, FAM174C, PTDSS1, TMEM45A, ECHDC1, ABCA12, COQ8A, CAB39L, SPOPL, ZNF57, ATL3, RFC4, LURAP1L, HAP1, KIF1C, THEM4, EPN3, SAA2, SLC25A3, ZNF880, IMPDH2, UCN2, SSRP1, AHR, WDR12, NR3C2, ABCG1, IMPDH1, PET117, STK3, DEF6, TNIP2, PPIL1, ROBO1, MEX3A, APOO, EEF1AKMT3, CPLX1, KCNH4, GET3, SNRPE, MOCS2, PRPF4, NDUFAF6, RSAD1, HMGCR, DNM1L, PREP, KEAP1, RAD23A, FBXO24, APTX, NELFCD, DPM3, CENPF, NPAS2, NT5C, CFAP36, ANKRD13B, EEF2, TOM1L2, GLB1L3, MRPL2, FAM53B, MANEAL, RBBP9, TTYH2, MYC, SNU13, THBS2, HBS1L, NDUFAF5, LYLDT1, COX8A, TRIP13, CNTN1, PNPLA4, BOP1, PSMB4, SLC6A15, NDUFB2, IL17RD, NANS, LOC102723934, IMPACT, ZNF232, CHAC2, HMCES, PRIM1, UBE2K, AJAP1, TECR, EIF2B3, DQX1, PPARA, CCL20, NSMF, RRM2, TSPAN18, DDX39A, LRP3, NABP2, CBR1, PHF7, CSTA, ZMAT5, TAF11, NOL7, POLR3G, CKS1B, SMIM20, MRPL36, CBR4, RIOK1, MCEE, CHCHD4, SACK1D, GLI2, ATAD2, HYLS1, GLUD2, NDUFB7, PMS2, ILF3, PIGV, PTTG1, SLC25A27, TREM2, CERS6, SKI, TMEM129, ARFGAP2, RRP1, SEPTIN11, BIRC5, ZNF598, CCDC51, GPX1, DOHH, POLRMT, POLQ, HIP1R, GHR, GEMIN8, MIB1, ETF1, CAMKMT, ZNF706, NUDT12, ATP5MC3, COASY, POLR3K, TBC1D32, GSS, LRRC28, PRKAR2A, ILF2, TRERF1, LCP1, NT5DC3, DHRS13, PSMD2, TBP, MCL1, WHR1, CHCHD2, SLC25A39, GAK, YDJC, MTX1, FOXD1, THOP1, TTC19, SACK1G, CDCA7L, PDSS2, DKK3, RGS20, TMEM267, WWC3, NEB, ACD, TXNRD3, NCAPG, XRCC6, EIF3I, NRG1, NUP160, GTPBP4, ERI3, LRATD1, DPH5, FIG4, RPAIN, TARS2, LPAR2, ECE2, SREK1IP1, TNFRSF10D, PFDN6, SLC19A2, CLIC1, TTC39C, CHEK1, SLITRK5, C19orf25, OIP5, PCOLCE2, PLA2G4E, TBPL1, MRPL51, KIAA1191, PDE5A, DDX46, WDR5, ADGRL2, HYI, ABHD10, SRM, TDP2, MYBL2, C9orf40, NUP43, WDCP, INSR, POC1A, METTL2B, BRMS1, ATG3, MYH10, SYTL3, MAL2, MRPS15, NAPRT, GJA1, DOT1L, TINCR, PHTF2, ADH5, GAL, TMEM175, COQ4, RIDA, ADSL, CTNS, HOXD8, RHOBTB2, NOS1, PTPRG, OARD1, RPL9, CDS1, MLST8, ODC1, GPC1, PRPF8, BCAT2, TRAPPC4, RADX, FKBP4, PAMR1, SUV39H2, SLC19A1, CDC37, PRICKLE2, SIGMAR1, MICOS13, CCND2, FOXRED1, PPP1R14C, STMN1, SYNCRIP, C4orf33, PTPRU, DST, USP53, RASGRP3, SGO2, OXNAD1, OST4, RPL17, BARX2, INTS1, PIN1, SH3YL1, ATP5F1C, STUB1, THAP6, MTUS1, SAMM50, TIMM10, SRSF3, CDKL5, PRR7, POLR2H, DFFA, SPP1, HEBP2, C12orf60, DNAJB1, CYB5D1, S100A14, NIT2, CYB5R5, TMEM181, NRARP, GIPC1, RAB36, NR4A1, SRPK1, ISOC1, VGLL3, ASNS, SRBD1, JTB, OXLD1, TTLL11, FAM120B, PPP2R2A, CLTB, NUDCD2, MISP, UBE4B, BNIP1, GOT2, SH3GL1, SDCCAG8, UBXN8, BCS1L, ZNF318, RNASEK, SNAP47, OSER1, HOMER3, GEMIN5, ZNF883, GUF1, RABEPK, DHPS, MTERF3, ANGPTL6, AUTS2, DLK2, ZNF771, ARV1, EZH2, CPSF3, BLOC1S1, DTL, LARP1B, ANP32E, NFIX, MMRN2, NUDT6, BCCIP, DCAKD, WDR74, USP46, PANK3, SLC5A6, TRMT11, KRTDAP, SIAH2, TMEM134, POP1, ASB13, MRM3, TACO1, PARK7, MPV17L2, AHCY, ATAD3A, MTRES1, ZFP36L2, GATB, GRHL3, CDK5RAP3, PTPMT1, EIF4EBP1, UGT1A6, ZNF672, POLH, RUVBL1, HES2, SLC20A2, GLO1, SERPINB5, PCSK9, UBE3D, BANP, PAQR3, SLC6A9, RANGRF, THAP3, SGTA, LARP1, LFNG, TBCD, RAET1G, OAZ1, MRPL18, ETV5, UBE2G1, ATP5F1B, ENKD1, RNF39, TMEM106C, SLC30A5, CDCA2, MRPS18A, MRPL1, KCNG1, MYO10, TUFM, DCPH1, LRFN4, PSPH, REXO1, LSM2, KRT6C, ANXA5, SPRY4, FGFRL1, RPL3, NOC4L, CTU2, KPNA3, ZNF71, GRM3, PLEKHA1, TAGLN, PLD6, MND1, NDC80, FBXL16, MRPL12, FLAD1, MINDY4, KRT86, SFXN4, MCPH1, C4orf46, NOL11, GAB2, AP1S3, ENTREP3, TRIM7, METTL21A, PNPLA5, MRPS30, SF3B5, VPS37B, CCDC137, FBXL15, PM20D2, KYAT3, FIP1L1, ARHGEF4, UBL5, MLLT3, SMPD4, GPR39, NME2, STYXL1, HSP90AB1, INCENP, TMEM201, RILPL2, METAP1, VPS33A, MRPS25, RRP1B, FRMD5, CYB5D2, TXNDC5, LYAR, TRMT10A, RIN2, CENPE, CIRBP, MARK1, RGS2, CTBP1, TMEM116, YTHDC1, COL16A1, MVK, PUS7L, SOX9, RPS10, EXOSC9, DSCC1, HARS1, FOXO3, NACC1, MARVELD2, MKKS, DYNC2I2, MRPL34, CCNF, CBX8, CKMT1A, HS3ST3B1, MAPKBP1, BTF3, ASPHD2, JARID2, CNOT7, SPAG5, CCT5, RASGRF1, GSDME, THAP9, RDH13, BDH1, NDUFS2, TRA2B, ANKH, TBC1D14, TMEM168, MRPS9, KCTD12, LRRC8A, PHB1, GPT2, ESRP1, PACSIN3, ACSS3, TYK2, CA5B, MRPL11, TMEM161A, JPH2, TUBG1, HARS2, GPR19, ADCK2, MRPS6, SPC25, LIPT1, GNAI1, PSMG3, PACC1, MFAP5, MTMR9, TMEM117, RPP40, SLC25A10, ZNF561, CLMB, NKIRAS1, GNL1, PSRC1, GCFC2, UPP1, DCUN1D5, MRPL38, GPR87, MRPS2, CHAC1, ENOPH1, NNMT, RHCG, DBN1, EDN1, RPS27A, NSD3, ZNF77, CKAP2L, CD320, MBLAC2, SNAPC2, TACC3, SESN2, NFIA, MRPS7, RAVER2, MOCOS, SLC9A9, TIMM22, RASIP1, ARHGAP28, MAP2K3, INTS13, EXTL3, SMAGP, BICRAL, KCNB1, KREMEN1, CNNM3, CMC2, HIVEP2, RNF212, PEX16, GRPEL2, FLII, NFIC, ANAPC15, CDT1, SULF1, SH3BP1, ORC2, RAPGEF6, TOB1, WFDC12, NCAPD2, ZW10, ATPSCKMT, C10orf95, AP1B1, SFXN2, CHRNB1, HADH, TP73, EMC6, SPRR1B, MAN2A1, MRPL41, SYBU, POLR1H, ESRP2, FIBP, IRF6, EIPR1, RPL6, POLR2D, DGKQ, SH3D19, NTHL1, RAC3, RPL23, SUMF1, UQCRC1, VPS53, VDAC3, BZW2, KYAT1, NOA1, CDCA3, CA12, RFLNB, CD109, DXO, HAX1, EIF3H, RRP9, PCDH11X, SH3TC1, ZNF32, MECR, TUBB6, TMEM107, MRPS26, KRT16, MACIR, MRPL14, TYW1B, ZBTB9, WRAP73, ATP5MF, ATG4D, SLC29A1, LARS1, ALKBH3, ALDH1A1, SH2D5, UPF1, PRKX, EIF4EBP2, R3HCC1, PARD3B, NPM1, JUP, TENM2, CCDC125, UCK2, TSPAN5, ELP6, TBC1D24, CPPED1, PLEKHJ1, OLFM4, ANKS6, MID1, RPS15, MACROH2A1, PCCB, TNNT3, LONP1, RGS12, FAM89A, BACE2, XPO5, FAM216A, CYP1A1, RNASEH2A, DCUN1D4, PDP2, CST4, BCAM, ZMAT3, MRPL9, EPB41L2, CSNK2B, CDYL, EEF1A1, ARL6IP4, TMEM40, UBQLN4, MAPK10, EIF3C, GCSAM, ANKRD50, NCBP2AS2, SPRN, TIFA, MPRIP, PDS5A, ACSBG2, PRSS12, DDA1, RYR2, ATRIP, AOC2, KLK7, BAIAP2, PANK4, NDUFB9, MCC, KLHDC8B, TRIM58, KCNIP4, C1orf122, RPS6KA4, ARAP2, PEX5, TCOF1, POP5, TMEM14A, NCAM2, ALYREF, GPN1, FOXF2, DCTPP1, EVA1C, OSBPL1A, MYO19, XBP1, PRSS8, MTR, EVI5L, TIPE1, FANCB, DERL1, TFCP2L1, RTKN, CTSC, LRRC58, CCDC171, CIMIP2B, CCT4, PTPN11, MVB12A, CCT2, HJURP, CNKSR3, SHROOM3, ZNF778, APC2, SMTN, FSIP2, PLXNB1, SPRR2G, PBX2, SLC25A15, TMEM183A, MORN4, PA2G4, KHSRP, DCTN3, PPFIBP2, RPS26, RGS10, TOMM70, PTGS1, ERLIN2, MARS2, HSD17B1, DEK, NAA11, NUDT16, MAD2L1, METTL2A, ELOVL6, JADE1, DUS2, NXT1, LTV1, SRSF7, LIMK2, SLC9B2, GNA11, XPO7, ABHD17B, BUB1B, MICA, CCSER1, EGFR, PTMA, SH3BP4, HEBP1, DUS4L, KATNA1, NAV2, APRT, GMEB1, KCNQ5, ATP5PB, NDUFS7, NSMCE1, SIGLEC1, CHEK2, HECA, RBM27, CEP78, DAXX, ENTR1, TUBE1, WDR35, STAMBPL1, LRRC45, PTPN14, TAF7, MDC1, AFAP1L1, OLA1, HTRA2, CNN2, HOMER1, TOMM20, SRA1, NHSL1, PAAF1, HES7, TOMM22, MRPL35, PWP1, CLOCK, NBEAL2, CALML4, PKMYT1, ATP8B3, ARL15, GADD45GIP1, HOOK1, SMARCB1, CHSY3, PPIF, MRTO4, FKBP5, GALNT18, RAP1GAP2, PRICKLE1, MTDH, BRAT1, DDIAS, ECI2, EBAG9, SSBP4, MPZL3, SPRED2, IL20RA, ATF7IP2, UBXN6, CTXN1, UHRF1, TPX2, KRT14, ADAMTS1, RPL27, FARSA, EXOSC4, NR2C2AP, IFRD2, SMARCA4, ATP6V0B, TCP1, ARL3, ARTN, CNOT6L, F2R, ITPR1, CCNE2, HNRNPA3, HIVEP1, ZNF496, MCUR1, PITHD1, RALGAPA2, BCL2, TMEM63B, MPP3, NIP7, ZNRD2, MCCC2, GMPS, POLR1G
Column: 41598_2017_19010_MOESM5_ESM.xlsx-q-values-Unnamed_3
Caption: Supplementary table 3B

Genes (1368): PVR, DUT, F11R, TMEM39A, TBCB, RRM1, GRHL2, NENF, AATF, MSN, ATL2, DCLRE1B, TMEM9, SUPT5H, WDR75, SPICE1, NAE1, STX3, COPA, TPI1, FBXO46, TBCEL, HAPSTR1, PSMD10, PGRMC1, MCM3AP, USP45, UTP4, SFT2D3, ZNF354A, MMP11, AUNIP, CYREN, UBE2Q2, PPP4R1, DNM2, PTPRA, GGCX, TYW2, CHMP2B, FAM117B, PPIC, MESD, TSLIG2, RANGAP1, PROSER2, SAR1A, RRS1, RGL2, TNKS2, HACL1, DNAJC15, NOMO1, RFFL, TIGD2, CFAP97, ANKRD27, SPINDOC, DENR, UBE2J1, RNPEPL1, RPS6KA3, NOP2, PNKD, OCEL1, CORO2A, CPSF4, NIPAL3, COG2, LTAP1, NDUFA12, NOP58, C8orf76, CHST15, SERINC3, ANXA11, COP1, ARAP3, CSNK2A2, MALSU1, VRK3, COPZ1, SMAD5, UBE2D1, PPP1R15B, DYNC1LI1, MAD2L2, ZZZ3, KIFAP3, PDLIM5, IRF3, TK1, ARFGAP3, PARP8, EHD2, MORF4L2, GPR108, KIAA0319L, CTSA, RHOA, EIF4G2, TRIM47, GNPTAB, SETD6, P4HB, TXN, FBF1, TP63, FOXM1, GPBP1, PDE6D, RLIM, YES1, LIPA, FAM220A, APPL1, EIF1, STX17, PPTC7, KIF16B, ATP2A2, SPRED1, SLC9D1, LAP3, MPHOSPH6, CXorf38, VEGFC, MFSD1, IL32, SMARCAD1, GM2A, NDUFS1, SEC23IP, SGSM3, SUCLG1, GRN, FBXO3, LASP1, EML2, ITPA, TRIM29, SRI, PSMA7, BMAL2, VTA1, SLC1A3, GJB2, FUCA1, TSPYL1, STAG2, LAMTOR3, DDB1, STAT3, ANAPC7, RAD1, ANTXR1, YWHAZ, ABCB10, TPD52L1, BABAM2, LAMTOR1, CD46, ATG9A, BTN2A1, NSDHL, TNPO2, PCID2, RNF139, CHST14, RACGAP1, HMGA2, ABLIM3, TMEM14B, ZBTB40, BIRC2, RPRD2, ZNF211, SMC2, ENO1, CS, OSBPL10, STIM1, LPIN1, FAS, FBXO38, PYCR2, TMTC4, GALK2, ZNF446, RAB12, HMG20A, TCF12, PRDX1, EMB, TMEM9B, TAP2, PAXIP1, CDK9, AIMP2, PTPRF, SNX18, SFSWAP, AK2, SLC39A6, CENPI, BSG, LIPG, CNPY3, SLC39A8, ADPGK, GIT2, SCO1, CAT, USP8, ZNF165, STX12, BICD2, UBQLN2, SPTY2D1, TTK, ZNF638, ANLN, SMC3, SENP6, UBL3, SAP130, NPEPL1, ATG4B, TOB2, MED25, CUL3, MTAP, SLC35B2, RAP1A, TMX3, PSMD9, RBM34, MPHOSPH8, PPIP5K1, ITPR3, PJA1, G3BP2, MSH2, SERTAD4, MPLKIP, POT1, SNRNP48, OSBPL8, GDAP2, DUSP10, TPRG1L, SPTBN2, TMEM263, SLC27A4, HPS5, PPP2CA, DONSON, LARP7, VPS33B, ANGPT1, YWHAQ, ABRACL, PSMB3, PCIF1, HSP90B1, BTN3A1, PHAX, SLC25A13, IL1B, EIF3B, CMAS, RRM2, MMAB, SLC25A36, ETHE1, ATP6V0E1, PRKACA, USP36, ZNF623, AAGAB, UBE2T, PHF6, USP7, TNFRSF12A, MFAP1, SLC35E1, ZMYM2, TMEM65, ZDHHC9, MBTPS2, RNF114, CNN3, RPL38, GALNT3, MKNK2, SNRNP200, TSC22D3, SLC35C1, MAP3K3, HTATSF1, RAB11A, CD276, SIRAL1, SPNS1, LYRM1, LRRFIP2, GJB4, RHOT1, YWHAH, PCNA, PTPN1, QTRT1, MYO1E, NEU1, CASK, MRPL44, MBOAT2, IWS1, ZNF511, LIG3, CDIP1, IARS2, GRK3, PTK2, KDM2B, CXXC1, GPS1, CSDE1, TSLIG3A, RAB8A, ESRRA, ENOSF1, GPAA1, MAGI3, IPO13, TOP2B, COQ8B, FSAF1, AVL9, CFAP20, PAK1, JMJD4, TDRKH, RNLS, DCK, KRR1, NDUFB8, ECPAS, TUBGCP2, EIF6, SLC39A4, TUSC2, UBE2A, B3GNT5, ADD3, OGFOD2, PDCD6, PTP4A2, TMEM138, SHLD1, SNX19, LARP6, SLC61A1, MAPRE1, DDX5, SUMF2, ZNF549, TOP1, SYNGR2, RPS3, CAMSAP1, TTL, CAND1, TMCO1, STAM2, VPS4B, CTC1, KTI12, RCAN1, CACNG4, PES1, RHOC, ZNF627, RNF149, SNRNP40, CCDC28A, VCL, SOAT1, PRKAB2, ABCB8, TAF5L, CSNK1G1, CEP43, TPD52L2, PPID, MOB1B, CRIM1, UBXN1, AARS1, SUCO, EXOSC2, ASPH, PREPL, GPN2, YIPF3, KLHL2, IFNGR2, UNC119, MTREX, PPP4R3B, DDX3X, SNX1, IGSF3, CEBPZ, SLC35A5, FAM114A2, MATCAP2, SLC26A6, CANX, BAG2, MTHFD2, RPS6KC1, IMMT, CSE1L, NCS1, EPB41, LIMS1, CHMP2A, PSMC5, COPS7B, SEC13, BRD3OS, CHST12, IDH3B, TSTD2, RANBP9, COG5, ZNF304, CLIP1, BAD, CHUK, MRPL19, RAD50, PUM2, HDAC5, MTMR2, TRIM65, NUCKS1, OPN3, FAM135A, LIMK1, ARL13B, TRIM37, WDR48, MSH6, NEK4, WDR13, RPL28, CDH2, SNRPD2, KIF15, HMGN4, NUP107, GPR158, LRPPRC, ZNF776, B4GALT1, PAWR, MMUT, ELOVL5, RNASEH2C, GNG12, CCNY, LPIN2, NKAPD1, CALB1, OBI1, SLC35G1, ZNF23, DNAJB11, CCNDBP1, SLC16A3, EEFSEC, TSR2, BLZF1, LANCL1, RETSAT, SLCO3A1, USP1, MCM5, ITSN1, CENPN, TRAPPC1, P3H4, ANKRD46, NCAPD3, DHX30, TMEM141, GPATCH3, PREB, GPKOW, PRUNE1, KMT2E, ADAR, TMEM79, MAML2, ANKRD17, DDX54, MRPL57, TALDO1, CASP2, ANKRD10, CDC23, CFAP263, POLR2C, C21orf91, MCM6, INAVA, FNDC3A, UBTD2, PRKAR1A, PIP4K2B, SLC35H1, ITGB5, KCMF1, THAP1, NUP54, TMEM11, LRRFIP1, TSG101, REXO2, MINPP1, SUCLA2, DDX21, DSN1, PRMT6, ELF1, TMEM131L, TMTC1, COPS5, USP5, PELI1, MRPL28, TBL2, SERPINB8, OPA1, STRBP, AGFG1, FAM20B, KLHL26, CPD, RBIS, SEC62, RARS1, ATG5, TFCP2, QKI, SBDS, ATP6V1B2, PCYT2, OXTR, ERCC8, MAP3K7, PON2, PTGES3, FAF2, GALE, GFPT1, KRT81, LEMD2, USP33, JAGN1, ATF5, GNA13, CLIC4, NDUFB5, MET, AURKA, MAP3K10, CDC50A, SRRD, ESYT2, SIL1, UQCRC2, SLCO2A1, NELFB, PCSK6, EXOSC5, ZNF689, SLC25A37, SFXN1, DNAJC1, TARS1, TK2, HASPIN, RPS19BP1, PPP1R18, SPCS3, SLF1, DBNDD2, PI4KA, CREBL2, PLXNB2, POP4, FAAP24, INPP5B, TMEM248, PNISR, HBP1, MRPL47, SLC35A2, NFS1, GNS, ZDHHC4, SCAMP3, APEH, NCOA4, FBXL5, OXSM, ARL6IP5, CIRSR, NUP50, ARHGAP12, PARP1, ZBED4, WDR1, STX6, CAPZA1, FANCD2, FLOT2, SIRT6, HCCS, RELCH, SCP2, TRAK1, USP54, MLF2, SULF2, LRP12, MAN1A1, NADK2, RMND5B, SEH1L, METTL13, RHPN2, SLC25A12, SMAP1, GALNT7, ATP5F1A, KCTD3, ZNF260, PLP2, TFB2M, DYNC1LI2, BCKDK, CASP4, AHI1, NAP1L1, PIGN, XRN1, ATP6V1C1, NIFK, NGRN, PHF2, SKIC3, TEX2, COL4A5, GNL3, NFKB1, XRCC5, NUDT3, CFAP298, SIPA1L3, BCL2L1, NSF, CLPTM1, NFE2L1, FBXW11, IMMP2L, NBR1, RHOU, TEX10, RPTOR, CD151, MRPL49, STK10, RAB35, INTS4, FMR1, STX16, PRR11, PSMD5, TNFAIP1, EIF4A3, UBE2N, CHTOP, STAG1, WLS, MIMS1, CAPNS1, B3GNT2, ARL4C, PPP1R11, VAV2, CDC42EP3, PTPN9, PRELID3B, REXO4, LIN7C, EFTUD2, GUSB, ZNF266, INPPL1, SLC35F5, BRPF3, ANXA4, ALCAM, MOB2, MIEF1, TRAF7, NDFIP1, METTL5, CBLL1, STX8, MAPKAPK5, MRPS35, ZBTB2, TRIP4, ASAH1, SDHAF2, CETN2, LDLRAD3, ADSS2, PNPLA8, AGPS, PSPC1, PLEKHA2, TMF1, LRCH3, LAMC2, RALGPS2, TM7SF3, FAM43A, THSD4, OXSR1, S100A11, RBBP8, CCDC34, INTS9, RAB5A, SETD7, RFWD3, PPIE, AASDHPPT, GALNT2, C11orf24, ITGAV, NONO, UTP11, VPS8, SLC35A3, WDR54, PIK3R3, CMBL, SRP68, RIOK3, ARL8B, NAB2, BSDC1, COPB2, CDC40, NADSYN1, B4GALT2, CEP41, SCAMP1, NEMP2, COPB1, NUP37, CDS2, RUFY3, TMEM64, GLA, FTSJ3, KPNA1, KDELR2, BAG6, PUS7, HPSE, TAOK3, ATP7A, EMP2, NFYC, TATDN2, RPUSD1, DIABLO, MCM9, TAX1BP3, CHID1, IPO9, TTC7A, RSL24D1, MORC4, GJB3, GPATCH4, SPHK1, ZDHHC24, EFCAB14, IL10RB, SNAPC3, PSME3, CRK, WDR55, LBR, FHIP1B, TNPO1, TGFBR2, MTPAP, EIF5B, DCBLD1, TM9SF3, EMC3, ST3GAL2, SMYD5, RNMT, SSBP1, FAM184A, AIFM2, OTUD6B, AIP, MMADHC, FIS1, CUL1, MED21, QTRT2, DCAF6, CTR9, CASP9, CNTROB, BAP1, GTF3C2, ARHGEF18, MTOR, SPATS2, MGLL, UBR2, SERTAD2, TOR1A, LMAN2, PCLAF, SKA1, COG8, VMA21, CAPG, GAPDH, MDH2, IFT57, GPR180, USP13, MAP3K13, AUP1, TRIM35, PCGF5, SYPL1, SGCE, MTHFS, HS2ST1, SMURF2, MCM3, AGO3, ITGA3, HNRNPA0, TOR3A, CSNK2A1, IREB2, NAA20, SCYL2, RTCB, UBXN4, CKAP2, OPA3, PLPPR2, SMAP2, MPZL2, SCARB1, CHAF1A, PFN2, TMBIM6, TSN, DPH2, CHD1, PRR14L, AP2A1, AP1S1, ELP2, MRGBP, CYP2R1, RNF11, PCTP, FBXW5, FBXO28, NR3C1, TMEM126A, POLDIP2, CHPF, RND3, HSD11B1L, ACTR3, COQ9, BORCS6, LIMA1, EIF3A, SLC35F2, DIAPH3, ZNF518A, EPN2, RMDN3, PKN2, BRCA1, BTG3, STIP1, NBN, MTFR1, WASHC5, ABHD13, GPX4, RAD21, NIBAN1, CLASP1, KDSR, ERN1, ZCCHC9, POLR3D, PSMD14, ATP13A2, GEN1, GRB7, LPCAT1, NAPA, GATAD2A, GLCCI1, ETS2, KLHL42, NIPAL2, TTC4, CDK1, MEX3C, FN3KRP, TXN2, FEZ2, ADIPOR1, IMPA2, HACD2, CST3, IL20RB, POMGNT1, CCNI, FUBP1, TMEM192, CFAP418, TBK1, NOP56, DDX47, CAPN7, SNRPB, RNF103, SMIM7, HLTF, NPTN, ADGRG6, KIF18B, AP4M1, SS18, ZER1, YIPF4, CERS5, MARCHF8, SLC35B3, RBM19, SETDB2, FBLN1, GDA, FBXO7, CHTF8, DAP3, CEP57, PSMG2, TANGO6, NECTIN1, DDHD2, TM4SF1, YEATS2, FAM120A, DSTN, LRRC47, CCDC167, FAM169A, PYCR3, CHFR, NCOA3, SPOP, R3HDM1, RPL22, KLHL9, TRAPPC11, RHNO1, SEPTIN10, TRIM27, SNX3, TTC27, ATP5F1E, ORC5, RHOBTB1, FAM53C, GNAI3, ENDOD1, SF3A2, ZNHIT1, DCTN2, SPAG9, DLAT, SPIN1, OSTF1, TBC1D22A, THSD1, SEC63, RBPJ, PRKD2, ELOA, SYMPK, PRC1, RCC2, IP6K2, IMPA1, MCMBP, BRAF, TMEM170A, UBE2D2, DDX1, UXS1, LDLR, DUSP7, SMARCD2, RMDN1, LRRC8D, CCNG1, DYM, LSM14A, UBE2L3, ZDHHC16, ARMC8, NHSL3, RWDD2B, MPC2, LAS1L, TMED5, SYAP1, TMEM33, WASHC4, FBXL3, ACTB, ARPC5, COX6B1, KANSL2, ZKSCAN2, IPO8, ZWILCH, ACTL6A, PGS1, PTCD3, WDR82, UCHL5, URB2, NDRG1, SHPRH, SF3A3, PCYOX1, FOCAD, CDK5, MBTPS1, VASP, LYN, PRKAG2, ZNF227, SNPH, ARPC1A, TUBD1, MYO1B, SLC25A24, AIG1, DAPP1, CCNB2, NFYB, HUS1, EIF2S3, BIK, PAFAH1B1, CES2, NR1D2, DHX40, SNUPN, MYL6, IL27RA, FASTKD2, CPNE8, SELENOF, TGOLN2, VEZF1, ERLEC1, MPHOSPH9, DCTN1, OXR1, TXNDC12, GNPDA1, FAM8A1, PSMD3, SCARB2, ABCF1, TPM1, ZNF740, MOB3A, STARD4, SDHB, PCCA, HERC3, OMA1, SNRNP27, IGFBP7, NDRG3, PSMA4, ARHGAP11A, GFOD2, MARCHF9, SMARCC2, MZT1, MPI, FGD6, XPOT, MPDU1, TBC1D25, APP, ERGIC3, SLC25A46, PHF20, CDK5RAP1, SNX17, HSPA5, PPM1M, SMC4, TMEM14C, GJB5, SUFU, RNF8, COL4A6, PTPN4, FKBP15, PHKA1, ELP3, LRRC40, WDR43, ANXA1, FEM1B, RYK, PRDX6, DDOST, TBC1D15, MMGT1, TBC1D8B, CTSB, CAV2, DECR1, HDAC1, PUS1, POLR1F, TMED7-TICAM2, PDCL, MAP4K4, GNPAT, MIOS, ATP11C, PRIM2, KIDINS220, CCDC24, DIDO1, ABHD5, PSMB7, MRPS12, PARPBP, PRKD3, TNPO3, SLC7A1, SPG11, FBXW2, PIGT, GPR176, ILRUN, NKIRAS2, RNGTT, SDCBP, CYP51A1, C5orf15, ADAM10, IPO7, DGCR2, RBM12B, PSMD12, NCOA7, CCNJ, SF3B6, ZNF436, SNX12, DIAPH1, ATR, ASL, TGFA, EXT2, CFL1, ZNF770, BMP2, PPP1CA, TRABD, PPT1, TANC1, DENND6A, CWF19L2, ANXA7, SLC39A11, SLC35B4, JPT1, RCL1, HIRIP3, TMPO, RNF38, UPF3B, STK24, ZBTB21, RAF1, STARD7, SELENOW, KIF23, LMAN1, ERMAP, DCAF12, USP14, EGLN2, CCDC28B, RPN1, MTSS1, TMEM39B, GSTO1, PPM1F, FAM131A, APPL2, TMEM135, SLC1A5, CAMK2G, VKORC1, ERLIN1, DDX41, VIRMA, TPM3, TOP2A, ALAD, PIAS1, GRTP1, THUMPD3, PLPP2, SLC25A17, FEN1, IGF2BP1, MYH11, DHX16, ILKAP, SELENON, GTF2F1, VEGFA, NUF2, ZNF516, ESCO2, PEX11A, RAB11FIP2, PLS3, TRUB2, MIER3, VEZT, C1orf35, ECHS1, PLXNA1, NAA50, UMPS, NAA15, ALDH3A2, COG1, TCHP, COA4, CSNK1A1, TRMT1L, CRYZ, FBXO45, RRP12, KRT15, DNAJA3, MLH1, LRIG2, KAT5, SP110, GTF3A, ABR, CHMP5, MAP3K20, UFSP2, ARID4B, ATIC, NSUN2, MAGT1, PPP1R21, PPIP5K2, ALG3, SIK2, STN1, TMEM51, XIAP, RAB29, ILK, RPLP2, RALBP1, TTLL4, PROCR, ZNF639, SECISBP2, TFDP2, ZC3H15, CYB561A3, NCOR1, HIPK3, TMED9, DCTD, PLIN3, PPDPF, TBC1D13, FHL3, TTF1, FAM50A, PBX3, MCCC1, BET1L, CCDC92, GFM2, PTPN12, ARCN1, ADD1, ARPC5L, MCM4, NDUFA9, WDR91, DPY19L4, PPFIBP1, RSU1, RTL8A, PITPNB, CDKN1A, POLA2, OPHN1, RALB, SNRPD3, NIPAL4, GOLGA7, CDK4, MAZ
Column: 41598_2017_19010_MOESM5_ESM.xlsx-q-values-Unnamed_4
Caption: Supplementary table 3B

Paper: PMC5792437 (part 17 of 66)
